Gene lists read by software from the paper's tables and supplementary files (Rummagene). Names were converted to human gene symbols, whatever the organism studied; row order is not kept.

Genes (42): CKAP4, TCN2, SCGB3A2, ACE2, CES1, IL24, NOTCH3, CRTAC1, CHL1, CTSL, KITLG, PRSS27, F7, LGALS9, TNXB, ANPEP, ITGA11, HSD11B1, CNTN1, IGFBP3, KIT, PON3, GGT1, CCL5, CDCP1, MEPE, PTPRS, CXCL1, LILRB5, CA5A, PLCB1, DEFA1, DNER, TRIM21, APOM, IL33R, CDSN, HMOX1, MMP10, FABP2, CXCL11, MMP2
Column: KGMI_A_2755166_SM0856.docx-0-Protein

Paper: PMC13759132
